Gene lists read by software from the paper's tables and supplementary files (Rummagene). Names were converted to human gene symbols, whatever the organism studied; row order is not kept.

Genes (8): HOXC8, AIFM1, PTX3, N4BP3, STK11, CCND1, PTGS2, JAG1
Column: APJCP-22-999.nxml--Expression_Associates_with_poor_prognosis

Paper: PMC8325113
